Paper: PMC4651640
Gene lists read by software from the paper's tables and supplementary files (Rummagene). Names were converted to human gene symbols, whatever the organism studied; row order is not kept.

Column: 976362.f1.xlsx-Sheet1-PCGT_gene_set
Caption: Table S1. List of genes used to test the enrichment: PCGT and MESC genes, PCGT repressed methylated gene groups H3H4, H3K27 and their union (bivalent group), and 100 mostly unstable genes for discrimination of 13 types of cancer [13]
Genes (1835): A4GALT, AATF, ABAT, ABCA1, ABCB9, ABCC3, ABCC4, ABCC8, ABCG4, ABHD12B, ABHD6, ABLIM3, ABO, ABR, ABTB2, ACADL, ACAN, ACHE, ACKR3, ACSF2, ACSL1, ACSL6, ACSS1, ACTC1, ACTL6B, ACTN2, ACTR5, ACVR1B, ACVRL1, ADAM11, ADAM12, ADAM15, ADAM23, ADAMTS15, ADAMTS17, ADAMTS18, ADAMTS2, ADAMTS5, ADAMTS8, ADAMTS9, ADAMTSL3, ADAP2, ADARB2, ADCY1, ADCY4, ADCY5, ADCY8, ADCYAP1, ADCYAP1R1, ADGRA2, ADGRB3, ADGRG6, ADM, ADORA2B, ADRA1A, ADRA1B, ADRA1D, ADRA2A, ADRB1, ADRB3, AGTR1, AHNAK, AHSP, AIFM3, AJAP1, AJUBA, AK5, AKR7A3, ALDH1A2, ALDH1A3, ALDH1L1, ALDH5A1, ALK, ALKAL1, ALOX15, ALOX5, ALOXE3, ALPG, ALX3, ALX4, AMDHD1, AMER2, AMER3, AMIGO2, AMN, AMPD3, AMPH, ANGPTL2, ANK1, ANKLE1, ANKRD1, ANKRD29, ANKRD42, ANKRD53, ANKRD60, ANP32B, AOX1, APC2, APCDD1, APCDD1L, APLP1, APPL2, AQP3, AQP5, ARF5, ARHGAP22, ARHGAP26, ARHGAP29, ARHGAP6, ARHGEF38, ARHGEF7, ARIH1, ARL10, ARL4C, ARMC3, ARX, ASCL1, ASCL2, ASIC1, ASIC2, ASIC4, ASTN1, ASTN2, ATOH1, ATOH7, ATOH8, ATP10A, ATP12A, ATP1A1, ATP1A3, ATP1B2, ATP6V1C2, ATP7B, ATP8A2, AVPR1B, AXIN1, B3GALNT1, B3GAT2, B3GNT5, B4GALNT1, B4GALNT2, B4GALNT3, BAALC, BACE2, BACH1, BAIAP2, BAIAP3, BARHL1, BARHL2, BARX2, BATF3, BBS5, BCAN, BCL2, BCL2L10, BCL3, BCL7C, BCOR, BCORL1, BDNF, BEGAIN, BFSP1, BHLHE22, BHLHE40, BHLHE41, BHMT, BIK, BIN1, BLVRA, BMAL1, BMAL2, BMI1, BMP1, BMP2, BMP3, BMP4, BMP6, BMP7, BMPER, BMPR1B, BNC1, BNIP3, BOC, BOLL, BRINP2, BRINP3, BSND, BTG2, BTG4, C14orf132, C1QL1, C1QTNF1, C1QTNF2, C1QTNF5, C1orf115, C1orf198, C1orf87, C6orf118, C6orf141, CA12, CA3, CA4, CA7, CA8, CABP7, CACHD1, CACNA1A, CACNA1C, CACNA1D, CACNA1G, CACNA2D2, CACNB3, CACNB4, CACNG2, CACNG3, CACNG4, CACNG6, CADM4, CALB2, CALCA, CALCB, CALCR, CALY, CAMK2B, CAMK2N1, CAMK2N2, CAMK4, CARD10, CARTPT, CASP2, CASR, CBLN2, CBLN4, CBR3, CBX4, CBX7, CBX8, CCDC110, CCDC177, CCDC178, CCDC183, CCDC3, CCDC85B, CCDC92, CCK, CCKBR, CCNA1, CCNO, CCNP, CCR10, CD151, CD1D, CD302, CD34, CD38, CD44, CD47, CD70, CD82, CD8A, CDC14B, CDC20B, CDC42EP1, CDCP1, CDH11, CDH13, CDH22, CDH3, CDH4, CDH6, CDH7, CDH8, CDHR1, CDK5R2, CDKN1A, CDKN1C, CDKN2A, CDKN2B, CDKN2C, CDR2L, CDX1, CDX2, CEBPA, CELF3, CELF6, CELSR1, CELSR2, CEMIP, CER1, CERCAM, CFAP100, CFAP184, CFAP91, CFTR, CGREF1, CH25H, CHAD, CHAT, CHD5, CHDH, CHL1, CHMP7, CHN2, CHODL, CHP2, CHRD, CHRDL2, CHRM2, CHRNA3, CHRNA7, CHST1, CHST10, CHST13, CHST3, CIDEA, CILP2, CISH, CITED1, CLDN6, CLEC11A, CLEC14A, CLEC4G, CLIC4, CLIC5, CLIP4, CLSTN2, CLXN, CMTM2, CMTM8, CNIH3, CNNM1, CNRIP1, CNTFR, CNTN4, CNTNAP2, COCH, COL12A1, COL13A1, COL14A1, COL15A1, COL19A1, COL1A1, COL27A1, COL2A1, COL4A3, COL5A3, COL9A2, COLEC12, COLGALT2, COMMD3, COMP, CORO6, COX6A2, COXFA4L2, COXFA4L3, CPD, CPE, CPNE4, CPNE5, CPNE7, CPT1A, CR2, CRABP1, CRCT1, CREBL2, CREG2, CRH, CRHBP, CRHR1, CRHR2, CRIP1, CRISPLD2, CRLF1, CRMP1, CRTC1, CRYBA2, CRYM, CSF1, CSK, CSMD1, CSMD3, CSPG5, CTNNA1, CTNND2, CWH43, CXCL12, CXCL14, CXCL16, CXCR4, CYGB, CYP1B1, CYP24A1, CYP26A1, CYP26B1, CYP26C1, CYP27A1, CYP27B1, CYP2J2, CYP4X1, CYP7B1, CYRIA, DAAM1, DAAM2, DACH1, DACT1, DAPK2, DBP, DCAF4, DCC, DCHS1, DCHS2, DCLK1, DEFB132, DEGS2, DENND3, DGKE, DGKG, DGKI, DGKZ, DHH, DHX40, DIO3, DISP2, DKK1, DKK2, DLK1, DLK2, DLL1, DLX1, DLX2, DLX3, DLX4, DLX5, DMRT1, DMRT2, DMRT3, DMTN, DMXL2, DNAJC22, DPH1, DPYSL5, DRD1, DRD2, DSC3, DSCAML1, DTNBP1, DUOX2, DUOXA1, DUOXA2, DUSP26, DUSP4, DUSP9, DYDC1, DYDC2, DYNC1I1, DYNLT5, DYSF, EBF1, EBF3, ECEL1, EDN3, EDNRA, EFEMP1, EFHD1, EFNA1, EFNA3, EFNB1, EGFLAM, EGFR, EGR2, EGR3, EGR4, EIF5A2, EIF6, ELAVL2, ELAVL3, ELOVL3, EMILIN2, EMILIN3, EML1, EMX1, EMX2, EN1, EN2, ENO3, ENTPD3, EOMES, EPAS1, EPHA10, EPHA3, EPHA5, EPHA8, EPHB1, EPHB2, EPHB3, EPN3, EPO, EPS8, EPSTI1, ERBB4, ERG, ESAM, ESPN, ESR1, ESR2, ESRRG, ESX1, ESYT3, ETHE1, ETS1, ETV5, ETV7, EVA1C, EVX1, EXOC3L2, EYA2, EYA4, EZH1, EZH2, F13A1, FAM131B, FAM163A, FAM20A, FAM217B, FAM43B, FAM78A, FAM89A, FANCE, FARP1, FAS, FBLN5, FBLN7, FBN2, FBP1, FBXL14, FBXL16, FBXL8, FBXO32, FBXO39, FDXR, FERD3L, FEV, FEZF2, FGF10, FGF11, FGF14, FGF17, FGF18, FGF19, FGF20, FGF3, FGF4, FGF5, FGF8, FGF9, FGFRL1, FIBCD1, FKBP9, FLI1, FLRT2, FLT1, FLT3, FLT4, FMNL1, FNDC5, FOSL1, FOSL2, FOXA1, FOXA2, FOXB1, FOXC2, FOXD1, FOXD2, FOXE1, FOXE3, FOXF1, FOXF2, FOXG1, FOXI2, FOXJ1, FOXL1, FOXL2, FOXN4, FOXP4, FOXQ1, FRMPD1, FRZB, FXYD6, FXYD7, FZD1, FZD10, G0S2, GABBR2, GABRA2, GABRA4, GABRB2, GABRD, GAD1, GAD2, GALNT10, GALNT14, GALNT18, GALR1, GALR2, GAS6, GAST, GATA2, GATA3, GATA4, GATA5, GATA6, GBGT1, GBX2, GCOM1, GDA, GDF10, GDF7, GDNF, GEM, GFI1, GFRA1, GFRA3, GFRA4, GGN, GHSR, GIMAP5, GIPC2, GIPR, GIT1, GJB2, GJB6, GJD2, GLIPR2, GLP1R, GLRA1, GLRB, GLS2, GMPR, GNA14, GNAI1, GNAS, GNAZ, GNG12, GNG8, GP1BB, GP5, GPC2, GPC5, GPM6A, GPR101, GPR12, GPR137B, GPR150, GPR157, GPR161, GPR25, GPR26, GPR27, GPR39, GPR6, GPR62, GPR63, GPR83, GPR88, GPRC5C, GPX7, GRB10, GREM1, GRHL3, GRIA2, GRIA4, GRIK1, GRIK3, GRIN1, GRIN2A, GRIN2B, GRIN2C, GRIN2D, GRIN3A, GRM1, GRM2, GRM3, GRM6, GRM7, GRP, GSC, GSC2, GSDME, GSN, GSTM3, GSX1, GSX2, GUCY1A1, GUCY1A2, GUCY2D, GUSB, H1-0, H1-10, HABP2, HABP4, HAND1, HAND2, HAP1, HBA1, HBQ1, HBZ, HCK, HCN4, HCRT, HCRTR2, HDIP1, HEMGN, HES4, HEY1, HEY2, HHAT, HHEX, HHIP, HIC1, HIVEP3, HLA-F, HLA-G, HLF, HLTF, HLX, HMGN2, HNF1B, HOXA1, HOXA10, HOXA11, HOXA13, HOXA2, HOXA3, HOXA4, HOXA5, HOXA6, HOXA7, HOXA9, HOXB1, HOXB13, HOXB2, HOXB3, HOXB4, HOXB5, HOXB6, HOXB7, HOXB8, HOXB9, HOXC10, HOXC11, HOXC12, HOXC13, HOXC4, HOXC5, HOXC6, HOXC8, HOXC9, HOXD1, HOXD10, HOXD11, HOXD12, HOXD13, HOXD3, HOXD4, HOXD8, HOXD9, HPCA, HPCAL4, HPGD, HPSE, HPSE2, HR, HRH3, HRK, HS3ST1, HS3ST2, HS3ST3B1, HS6ST3, HSF2, HSF4, HSPA1B, HSPA2, HSPA6, HTATIP2, HTR1B, HTR1E, HTR4, HTR5A, HTR6, HTR7, HTRA1, HTRA4, ICAM1, ICAM5, ID2, IFIT5, IGDCC3, IGF2, IGFBP1, IGFBP3, IGFBP5, IGL, IGSF21, IHH, IKZF3, IL11, IL12RB2, IL15, IL15RA, IL1RAP, IL20RA, IL36R, IL7, ILDR2, IMPDH1, INA, INHBB, INPPL1, INSM2, INSRR, IRAK3, IRF4, IRF5, IRF8, IRS4, IRX2, IRX3, IRX4, IRX5, ISL1, ISL2, ISLR2, ISM2, ITGA11, ITGA4, ITGA8, ITGA9, ITGB2, ITGB3, ITGB4, ITPKA, ITPKB, JAG1, JAG2, JHY, JPH4, JTB, KANK1, KANK4, KAZALD1, KCNA1, KCNA2, KCNA3, KCNA4, KCNA5, KCNA6, KCNAB3, KCNB1, KCNC1, KCNC2, KCNC4, KCND3, KCNF1, KCNG1, KCNH2, KCNH3, KCNH4, KCNH7, KCNIP1, KCNJ10, KCNJ2, KCNJ3, KCNJ4, KCNJ5, KCNJ8, KCNJ9, KCNK10, KCNK12, KCNK13, KCNK17, KCNK3, KCNK4, KCNK9, KCNMA1, KCNN2, KCNQ1, KCNQ3, KCNQ4, KCNQ5, KCNS2, KCNV1, KCTD12, KCTD15, KHDRBS2, KIAA1191, KIF12, KISS1R, KL, KLC1, KLF1, KLF14, KLF2, KLF4, KLF5, KLF9, KLHDC1, KLHL1, KLHL35, KLK10, KLK4, LACC1, LAMA3, LAMB1, LAMP3, LAMP5, LASP1, LBX1, LCORL, LDLRAD4, LEF1, LGALS3, LGI2, LGI3, LGR5, LHX1, LHX2, LHX3, LHX4, LHX5, LHX6, LHX9, LIF, LIG1, LIMCH1, LIMS2, LIPG, LIX1L, LMO1, LMO3, LMX1A, LMX1B, LONRF3, LOX, LOXL3, LPAR1, LPL, LPO, LRATD1, LRFN5, LRP1B, LRP2, LRRC3B, LRRC4, LRRC59, LRRN2, LRRN4, LRRTM1, LTBP2, LTBR, LTF, LTK, LY6H, LYSMD2, MAB21L1, MAB21L2, MACF1, MACROH2A2, MAFB, MAGI2, MAL, MALL, MANEAL, MAP3K13, MAP3K5, MAPK12, MAPK8IP2, MAPKAPK2, MAPT, MARCHF3, MATCAP2, MATK, MATN2, MBNL1, MBNL2, MBP, MC3R, MCAM, MCC, MCF2L2, MCHR2, MCOLN1, MCOLN3, MDFI, ME3, MECOM, MEDAG, MEF2C, MEGF11, MEIS1, MEIS3, MEOX2, MERTK, MESP1, MET, MFSD2A, MGLL, MICAL2, MITF, MKKS, MKX, MLLT3, MLLT6, MLNR, MLPH, MMP11, MMP17, MMP2, MN1, MNX1, MOGAT2, MOSMO, MOXD1, MPP2, MPP3, MPZL2, MSC, MSI1, MSI2, MSX1, MSX2, MT1A, MT1E, MT1G, MT1H, MT2A, MT3, MTA2, MTSS1, MX1, MXI1, MXRA7, MYB, MYBBP1A, MYBL1, MYCBP2, MYF5, MYF6, MYH11, MYO10, MYO5A, MYOD1, MYRIP, NAGS, NALCN, NANP, NAT16, NAV1, NAV2, NBL1, NCAM1, NCAM2, NCCRP1, NDFIP1, NDNF, NDRG1, NDRG2, NDRG4, NDUFS7, NEFH, NEFL, NEFM, NEK3, NELFA, NELL1, NETO1, NETO2, NEURL1, NEURL2, NEUROD1, NEUROD2, NEUROG1, NEUROG2, NEUROG3, NFATC1, NFIA, NFIC, NFIL3, NFIX, NFKB2, NGB, NGF, NGFR, NHLH2, NIBAN1, NID2, NIM1K, NKD1, NKD2, NKX2-1, NKX2-2, NKX2-5, NKX2-8, NKX3-1, NKX3-2, NKX6-1, NKX6-2, NKX6-3, NLK, NMB, NMNAT3, NMUR1, NOL3, NOL4, NOS1, NOXO1, NPAS1, NPAS2, NPAS4, NPBWR1, NPHS2, NPM2, NPPC, NPR3, NPTX1, NPTX2, NPY, NPY2R, NPY5R, NR2E1, NR2F1, NR2F2, NR3C2, NR4A3, NRG1, NRG2, NRGN, NRN1, NRXN2, NSG1, NT5C, NT5C1A, NT5E, NTF4, NTN1, NTN4, NTNG2, NTRK1, NTRK2, NTRK3, NTSR1, NTSR2, NXPH4, OAF, OCA2, ODAD2, OGFOD3, OLFML2B, OLIG2, OLIG3, ONECUT1, ONECUT2, OPCML, OPRD1, OPRK1, OSBPL5, OSR1, OTOP1, OTOP2, OTOP3, OTP, OTX1, OTX2, OVOL1, OVOL2, OXGR1, OXT, P2RY2, P4HA3, PAG1, PAK1, PAK3, PAK5, PALM2AKAP2, PAOX, PAPOLA, PAPPA, PAQR5, PAQR9, PARD3, PARM1, PARP12, PAX1, PAX2, PAX3, PAX4, PAX5, PAX6, PAX7, PAX8, PAX9, PCDH17, PCDH7, PCDH8, PCDHAC1, PCDHAC2, PCDHB1, PCDHGC3, PCDHGC4, PCGF5, PCSK1, PCSK1N, PCSK2, PCSK5, PCSK9, PDE10A, PDE1B, PDE1C, PDE3B, PDE4B, PDE4DIP, PDE8A, PDE8B, PDGFB, PDGFRA, PDIA5, PDK4, PDLIM2, PDX1, PDZD2, PDZRN3, PENK, PER3, PFKFB3, PGR, PHACTR3, PHETA1, PHLDA3, PHLDB1, PHOSPHO1, PHOX2A, PHOX2B, PHYHIP, PHYHIPL, PID1, PIGP, PIGZ, PIK3IP1, PIP5K1B, PITPNM3, PITX1, PITX2, PITX3, PKD2, PKDREJ, PKP1, PLAGL1, PLAUR, PLCB1, PLCD1, PLEC, PLEKHN1, PLLP, PLPPR1, PLPPR4, PLXDC1, PLXNC1, PNMA2, PNMT, PODN, PODXL2, POLR2A, POLR3E, POLR3K, POMC, POMK, PON1, POPDC1, POU3F1, POU3F2, POU3F3, POU3F4, POU4F1, POU4F2, POU4F3, PPARA, PPARG, PPARGC1A, PPFIA2, PPM1E, PPP1R13B, PPP1R14C, PPP1R1A, PPP1R1B, PPP1R3C, PPP4R1, PRAC1, PRDM12, PRDM16, PREX1, PRICKLE1, PRIMA1, PRKCA, PRKCB, PRKCE, PRKCH, PRKD1, PRLHR, PRMT8, PROC, PROK2, PROKR1, PROKR2, PROX1, PRPH, PRR16, PRR18, PRRT1, PRRX1, PRSS12, PRSS23, PRUNE2, PSD2, PSKH2, PSMA1, PSMB2, PSMB9, PSTPIP2, PTF1A, PTGDR, PTGER2, PTGER3, PTGER4, PTGFR, PTGR3, PTGS1, PTH2, PTH2R, PTHLH, PTPA, PTPN18, PTPN2, PTPRB, PTPRF, PTPRN, PTPRN2, PTPRR, PTPRT, PTPRU, PTX3, PYCARD, PYDC1, PYGO1, PYY, QRFPR, RAB11FIP4, RAB29, RAB37, RAB3C, RAB3IP, RAB40B, RAB6B, RAET1L, RAI1, RALB, RAMP1, RAMP2, RAMP3, RARRES2, RASA2, RASD1, RASEF, RASGEF1A, RASGRF1, RASIP1, RASL10A, RASSF1, RASSF5, RAX, RBFOX1, RBM24, RBP4, RBP7, RCAN1, RCSD1, REEP1, RELN, REM1, RET, RFTN1, RFX4, RFX6, RGCC, RGS10, RGS16, RGS6, RGS9BP, RHCG, RHOBTB1, RHOBTB3, RHOJ, RHOU, RIBC2, RIMS4, RING1, RIPK3, RIPK4, RIPOR1, RIPPLY3, RNF152, RNF2, RNF207, RNF39, RNFT1, RNPEPL1, ROPN1, ROR2, RORB, RPH3A, RPRML, RRAD, RRAGD, RSPO1, RSPO2, RSPO3, RTN1, RTN4RL2, RUNDC3B, RUNX3, RXRG, RYR2, S100A6, S1PR1, S1PR5, SALL1, SAMD10, SAMD11, SAMD12, SARAF, SATB2, SAYSD1, SCARA3, SCARF2, SCD5, SCGB3A1, SCN4B, SCN5A, SCNN1B, SCNN1G, SCP2, SCRT1, SCRT2, SCTR, SCUBE1, SCUBE2, SCUBE3, SECTM1, SEMA3B, SEMA5B, SEPTIN10, SEPTIN3, SEPTIN4, SERTM1, SEZ6L, SFPQ, SFRP1, SFRP4, SFRP5, SFTPC, SFXN3, SGPP2, SH3BP4, SH3GL2, SH3GL3, SHANK1, SHC3, SHD, SHF, SHH, SHOX2, SHROOM1, SIAE, SIDT1, SIM1, SIM2, SIX1, SIX2, SIX3, SIX6, SKAP1, SKAP2, SLC10A4, SLC12A5, SLC13A5, SLC15A1, SLC16A10, SLC16A11, SLC16A14, SLC16A6, SLC17A6, SLC17A7, SLC18A3, SLC1A2, SLC1A4, SLC22A3, SLC24A3, SLC24A4, SLC26A4, SLC26A5, SLC27A2, SLC30A2, SLC30A3, SLC30A4, SLC32A1, SLC34A2, SLC35F2, SLC35F3, SLC35G1, SLC38A3, SLC40A1, SLC46A2, SLC47A1, SLC4A11, SLC5A5, SLC5A7, SLC60A1, SLC66A2, SLC6A11, SLC6A2, SLC6A20, SLC6A3, SLC6A4, SLC6A5, SLC6A7, SLC7A10, SLC8A3, SLC9A2, SLC9A3, SLC9B2, SLCO2A1, SLCO4A1, SLCO5A1, SLFN11, SLIT1, SLIT2, SLIT3, SLITRK1, SLITRK2, SLITRK3, SMARCD3, SMG6, SMIM43, SMOC2, SMPD3, SMPDL3A, SMTNL2, SNAI2, SNAP91, SNCA, SNCAIP, SNRPE, SNTB1, SNTG1, SNX31, SOAT1, SOAT2, SOCS3, SORBS3, SORCS1, SORCS3, SOWAHA, SOX1, SOX12, SOX14, SOX17, SOX21, SOX7, SOX9, SP6, SP8, SPA17, SPAG6, SPART, SPATA18, SPATA2L, SPATS1, SPHK1, SPHKAP, SPOCK2, SPON1, SPSB1, SPSB4, SPTBN4, SRD5A2, SSBP4, SSPN, SST, SSTR1, SSTR2, SSTR4, SSTR5, ST14, ST3GAL5, ST3GAL6, ST6GAL1, ST6GAL2, ST6GALNAC2, ST8SIA1, ST8SIA2, ST8SIA4, ST8SIA5, STAC2, STAMBPL1, STAU2, STEAP4, STK17A, STK32C, STMN2, STOM, STX11, STX1A, STXBP2, STXBP6, SULF2, SULT1A3, SURF4, SV2B, SYCP1, SYK, SYNDIG1, SYNE1, SYNGR3, SYNJ2, SYNM, SYT10, SYT12, SYT3, SYT6, SYT7, SYT9, SYTL4, TAC1, TACC1, TACR1, TACSTD2, TAFA2, TAFA3, TAFA4, TAGLN3, TAL1, TAMALIN, TAP1, TBC1D1, TBC1D9, TBCD, TBL2, TBR1, TBX1, TBX2, TBX20, TBX21, TBX3, TBX4, TBX5, TBXT, TCF15, TCF21, TCHP, TCP11, TDRD5, TEKT1, TENT5C, TET2, TFAP2A, TFAP2B, TFAP2C, TFAP2D, TFAP2E, TGFB2, TGFBI, TGFBR3, THAP7, THBD, THBS2, THBS4, THEM6, THPO, THRA, THSD1, TIMP3, TLL1, TLNRD1, TLR2, TLX1, TLX2, TLX3, TMC6, TMC8, TMEFF2, TMEM106C, TMEM117, TMEM130, TMEM132E, TMEM151A, TMEM163, TMEM179, TMEM215, TMEM229B, TMEM255B, TMEM38B, TMEM54, TMEM59L, TMEM61, TMEM65, TMEM88, TMOD2, TNC, TNFRSF11A, TNFRSF1B, TNFRSF9, TNFSF8, TNFSF9, TNK1, TOP1, TOX2, TP73, TPPP3, TRADD, TRH, TRHDE, TRIM25, TRIM31, TRIM36, TRIM9, TRMT9B, TRPA1, TRPC4, TRPC5, TRPC6, TSC22D3, TSHR, TSLP, TSPAN15, TSPAN5, TSPEAR, TTC13, TTLL7, TTPA, TTYH1, TUBA4A, TUBA8, TWIST1, TYMP, UAP1L1, UCN, UCP1, ULBP1, ULBP2, ULBP3, UNC5A, UNC5B, UNC5C, UNC80, UPB1, UTS2R, VASH1, VAX1, VAX2, VDR, VEGFC, VGF, VGLL2, VIPR1, VIPR2, VMO1, VPREB1, VPS13C, VSIG2, VSTM2A, VSX1, VSX2, VWA2, VWC2, WDR36, WDR76, WIF1, WLS, WNK4, WNT1, WNT10A, WNT10B, WNT11, WNT2, WNT3, WNT3A, WNT4, WNT5A, WNT6, WNT7A, WNT7B, WNT8A, WNT9B, WRAP73, WT1, XPA, XYLT1, YAF2, YES1, ZACN, ZAR1, ZBED4, ZBTB16, ZC3H12A, ZCCHC12, ZEB2, ZFHX3, ZFPM1, ZIC1, ZMYND15, ZNF140, ZNF250, ZNF287, ZNF32, ZNF343, ZNF365, ZNF436, ZNF503, ZNF541, ZNF584, ZNF593, ZNF664, ZNF703, ZNF800, ZNF804A, ZNF804B, ZSCAN18

Column: 976362.f1.xlsx-Sheet1-H3K27_gene_set
Genes (427): ABHD14A, ABHD14B, ABLIM2, ACR, ACSS1, ACTL9, ADAM30, ADAM33, ADARB2, ADCY4, ADRA1D, ADSS1, AJAP1, AKR7A3, ALPG, ALPI, ALPP, AMIGO3, AMOT, ANKRD1, ANKRD27, APLN, APLP1, AQP6, AQP7, ARHGAP33, ARHGAP36, ARHGAP9, ARHGEF38, ARMC12, ARRDC2, ART3, ASB18, ASIC4, ASPDH, ATP1A3, ATP1A4, ATP6V1B1, AVP, BCAT2, BCL3, BEST4, BGN, BMP8A, BMP8B, C18orf63, C20orf141, C6orf15, CACNG6, CADM4, CAMK1, CAMTA2, CARTPT, CASZ1, CCDC183, CCDC60, CCNE1, CD164L2, CD300LG, CD37, CD79A, CDH22, CFAP65, CFB, CGB1, CGB2, CGB5, CGB8, CHD5, CIMIP1, CIMIP2A, CITED4, CKM, CMTM5, CNFN, COL11A2, COL13A1, COL20A1, COL2A1, COMP, CRB2, CREB3L3, CRHR2, CRLF1, CRYAA, CRYBB1, CSF2RB, CST1, CYP19A1, CYP2A13, CYP2A6, CYP2A7, DACT3, DBNDD2, DCAF12L2, DEFB132, DENND2D, DLEC1, DMKN, DMPK, DMRTB1, DNAJB8, DOK7, DPEP1, DPEP2, DUSP10, DUSP9, EBF4, EDNRA, ELANE, ELF4, ELN, ENPEP, ENTPD2, EPB41L1, EPHB2, ESRRB, ESX1, EXOC3L2, F12, F7, F8, FAAP20, FAM110D, FAT2, FBRS, FFAR2, FITM2, FLNA, FLT3LG, FMOD, FNDC5, FOXA2, FOXE3, FOXS1, FRG2, FSTL3, FUCA1, FUT6, GAB3, GABRD, GABRP, GALNT9, GAPDHS, GAST, GFRA4, GIMAP5, GLUD2, GNAT1, GPAT2, GPR142, GPR157, GPR4, GRIN2D, GRM4, HABP2, HAPLN2, HAPLN4, HAUS7, HCRTR1, HEPACAM, HES2, HES5, HLA-DQB1, HMCN2, HOXA10, HOXA3, HOXB3, HOXC12, HPCA, HPCAL4, HRC, HS6ST2, HSPA12B, HTR6, IFNL2, IFNL3, IGFL4, IGL, IGSF11, IGSF21, IKZF3, IL11, IL25, IP6K3, IQCN, IQSEC3, KANK4, KAZN, KCNA10, KCNA7, KCNAB2, KCNB1, KCND3, KCNE5, KCNJ9, KCNK7, KCNN3, KCNQ4, KCP, KDELR1, KIAA1755, KIF19, KLK1, KLK15, KLK2, KLK4, KRTAP5-2, KRTAP5-3, KRTAP5-6, L1CAM, LAT2, LCNL1, LDHAL6A, LGALS7, LGALS7B, LHB, LIN37, LIN7B, LIPE, LRFN2, LRG1, LRRC15, LRRC25, LRRC52, LRRC55, LTB4R, LY6K, LYPD5, MANEAL, MATN4, MCEMP1, MDGA1, MEGF6, MEIS3, MFNG, MFRP, MID2, MLC1, MOGAT2, MOV10L1, MPO, MST1R, MTCL2, MUCL3, MYBL2, MYH7, MYO16, MYT1, MZF1, NBPF15, NCAN, NCCRP1, NCMAP, NDRG4, NFAM1, NKG7, NLRP12, NOL4L, NOSTRIN, NPHS1, NPPB, NRTN, NT5C1A, NTF4, OBP2A, OBP2B, OBSL1, OPRD1, OR10AD1, OR2V2, OTOF, OTOS, OTUD6A, OXT, PAX3, PAX4, PCBP4, PDE2A, PDE4C, PDZK1IP1, PER3, PERM1, PHC2, PIK3CD, PIWIL1, PLCB2, PLEK, PLEKHG5, PLEKHN1, PLIN5, PLXNB3, PNCK, PNMA3, PNMA6A, PON1, POU2F2, POU3F1, PPP1R14A, PPP1R16A, PPY, PRDM16, PRKAG3, PROCR, PROP1, PRXL2A, PSORS1C1, PSORS1C2, PTGDR2, PTH1R, PTH2, PTPRU, PYGB, RAB37, RAB9B, RASIP1, RBPJL, RFLNA, RGS12, RGS9BP, RHBG, RHCE, RHD, RHOXF2, RLN3, RNF207, RUFY4, SAG, SAMD11, SAXO5, SBSN, SCRT2, SEMA3G, SH2D5, SHANK1, SIRPA, SLC10A3, SLC11A1, SLC12A5, SLC13A3, SLC17A7, SLC25A42, SLC26A1, SLC26A9, SLC30A2, SLC30A3, SLC34A1, SLC36A2, SLC5A2, SLC5A5, SLC6A12, SLC7A10, SLC8A2, SNTA1, SOX6, SPEF2, SPMAP2, SPO11, SPTBN4, SRXN1, SST, SSTR4, STPG3, STRA6, SYCP1, SYT3, SYT5, TACSTD2, TAL1, TBX10, TCEA3, TCF15, TCL1B, TEKT2, TEX55, TF, TFAP2E, TGM2, TH, THBD, TICAM1, TINAGL1, TLR2, TMC2, TMC4, TMCO4, TMEM161A, TMEM190, TMEM61, TMEM74B, TMEM8B, TMIE, TNFRSF18, TNFRSF1B, TNFRSF9, TNFSF8, TNNC2, TOMM5, TOX2, TP53AIP1, TREM1, TRIM15, TRIM38, TRIM7, TSKS, TSPAN1, TSSK3, TTC39A, TTC9B, TTLL10, UBL4A, UBL4B, UNC80, UNC93A, URI1, VPREB1, VSTM2L, VWA5B1, WNT16, WNT4, WNT9B, YIF1B, ZBTB32, ZDHHC19, ZFAT, ZMYND10, ZP3

Column: 976362.f1.xlsx-Sheet1-Cancer_top_100_gene_set
Genes (98): ADGRA1, ALX3, ALX4, AMER3, ANK1, ANKS1B, ASIC2, BRSK2, C1orf94, CA10, CACNA1A, CACNA1E, CACNG3, CADM3, CD8A, CELF5, CHRM2, CNGA3, CNTNAP5, CPEB1, CSMD1, DAB1, DLG2, DLK1, DPP10, DPP6, EBF1, EBF2, EN1, EPHA10, FAM135B, FGF14, FLI1, FOXG1, GCM2, GDF6, GRID2IP, GRIN2A, GRM1, GRM5, HAS1, HS3ST4, IRF4, KCNK9, KIF19, LDLRAD2, LHFPL3, LHX3, LHX8, LMX1A, MAGI2, MAST1, MMEL1, MMP9, NCAN, NELL1, NR2E1, NRN1, NRXN1, NRXN2, NTM, NTSR1, OPCML, OTP, OTX2, PAX3, PAX5, PAX6, PAX7, PIK3R5, PRDM13, PRDM14, PRKCB, PTPRR, RBFOX1, RNF220, RPH3A, RYR1, SEZ6, SHANK1, SHOX2, SLC12A5, SLC17A7, SLC6A3, SRRM4, TAFA1, TBR1, TBX15, TMEM132C, TMEM132D, TNFRSF8, TNR, UNC13A, VAX1, VIPR2, XKR4, ZIC4, ZNF536
